Paper: PMC7791016
Source: Rummagene, which extracts columns of genes from supplementary tables. Genes are given as human symbols even where the study used another organism, and not in the table's order.

Column: mmc5.xlsx-190_genes-Associated_Gene_Name
Caption: genetic space within entire protein coding sequences for 190 human anticancer drug target genes (**Table S4**)  Table S4. Results from the Retrieval of Exonic Sequence Coordinates for a Set of 190 Anticancer Genes from the Web-Based BioMart Portal (Ensembl), Related to Figure 2
Genes (190): ABL1, ADA, ADORA3, ALK, APH1A, AR, ATP2A1, ATP2A2, ATP2A3, AURKA, AURKB, BCL2, BCL2L1, BCL2L2, BIRC2, BIRC3, BIRC7, BRAF, BRD2, BRD3, BRD4, BRD9, BTK, CCND1, CCR4, CD19, CD3D, CD3E, CD3G, CD52, CDK12, CDK13, CDK4, CDK6, CHKA, CSF1, CSF2RA, CSF2RB, CSF3R, CSK, CTLA4, CXCR4, CYP17A1, CYP19A1, DHFR, DHFR2, DLL4, DNMT1, DNMT3A, DNMT3B, DNMT3L, DOT1L, EGFR, EIF4A1, EIF4A2, EIF4E, EPHA2, ERBB2, ERCC3, ESR1, ESR2, EZH1, EZH2, FDPS, FGFR1, FGFR2, FGFR3, FGFR4, FLT1, FLT3, FLT4, FNTA, FNTB, HDAC1, HDAC10, HDAC2, HDAC3, HDAC4, HDAC6, HDAC7, HDAC8, HDAC9, HRAS, HSP90AA1, HSP90AB1, HSP90B1, IDH1, IDH2, IFNAR1, IFNAR2, IFNGR1, IFNGR2, IGF1R, IL2RA, IL2RB, IL2RG, JAK1, JAK2, KDM1A, KDR, KIF11, KIT, KRAS, MAP2K1, MAP2K2, MAPK1, MAPK3, MCL1, MDM2, MET, MS4A1, MSLN, MTOR, NAMPT, NCSTN, NOTCH2, NOTCH3, NR3C1, NRAS, PAK1, PAK4, PAK5, PAK6, PARP1, PDCD1, PDE3A, PDE3B, PDGFRA, PDGFRB, PGF, PGR, PHGDH, PIK3C3, PPARG, PSEN1, PSEN2, PSENEN, PSMB1, PSMB5, PTPN11, RARA, RARB, RARG, RET, RRM1, RRM2, RRM2B, RXRA, RXRB, RXRG, SLAMF7, SMO, SRC, SSTR1, SSTR2, SSTR3, SSTR4, SSTR5, STAT3, TAF1, TNF, TNFRSF8, TOP1, TOP2A, TOP2B, TRAP1, TUBA1A, TUBA1B, TUBA1C, TUBA3C, TUBA3D, TUBA3E, TUBA4A, TUBA8, TUBAL3, TUBB, TUBB1, TUBB2A, TUBB2B, TUBB3, TUBB4A, TUBB4B, TUBB6, TUBB8, TYMS, UBA3, VEGFA, VEGFB, XIAP, XPO1

Column: mmc15.xlsx-Log2_Enrichment_Scores-Target_gene
Caption: transduced with a crRNA library containing 3,838 different crRNAs tiling 10 genes (Figure 5A; **Table S14**)  Table S14. Enrichment Scores (Fold Changes) for sgRNAs and Their Associated PAMs Tiling 10 Human Genes after Treatment of HAP1 Cells Expressing enAsCas12a for 2 Weeks with 15 nM Ispinesib, Related to Figure 5
Genes (10): ABL1, ACTB, ERCC3, H2BW2, KIF11, PAK4, RPS3A, TP53, TUBB, XPO1
